Source: Rummagene, which extracts columns of genes from supplementary tables. Genes are given as human symbols even where the study used another organism, and not in the table's order.

Genes (9): BLM GAPDH B2M SDHA PPIA RPL4 HPRT1 TBP YWHAZ
Column: 1756-0500-6-56.nxml--Gene_name
Caption: Nine reference genes (ACTB, GAPDH, HPRT**1**)  Selected candidate reference genes, primers, and PCR reactions efficienciesNo cultureB2MBLMGAPDHHPRT1PPIARPL4SDHATBPYWHAZ

Paper: PMC3584940
